Paper: PMC13811855
Gene lists read by software from the paper's tables and supplementary files (Rummagene). Names were converted to human gene symbols, whatever the organism studied; row order is not kept.

Column: CTM2-16-e70912-s001.xlsx-S3-Supplementary_Table_S3_Frequency_of_the_ten_most_common_somatic_mutations_in_short-term_and_long-term_survivors_after_upfront_surgery
Genes (10): SMAD4 MYC BRCA2 GATA6 KRAS ARID1A TP53 GNAS CDKN2B CDKN2A

Column: CTM2-16-e70912-s001.xlsx-S5-Supplementary_Table_S5_Differential_gene_expression_between_short-term_and_long-term_survivors_after_upfront_surgery_differentially_expressed_genes_DESeq2
Genes (132): CDHR5 GPA33 FABP2 SPINK5 SULT1B1 KLK5 FGB TBX10 UPK3B PIP GOLGA6C APOB HTR1D HMGA2 PTX3 EGF FABP1 TRIML2 NAT2 CBY2 LRRC26 PRTN3 CTRL A2ML1 HAO1 FGG CHST5 SMIM31 CP CDH12 FGL1 TH LRRC66 KRTAP5-11 FAM177B PCK1 ERP27 SLC13A2 CUZD1 S100A2 CCL7 IHH SOX14 GUCY2C REP15 SCN5A CRYM ODAM APOA1 NKX6-2 PRAME NEU4 ITLN1 LRRC31 KRT6A ZNF735 SI PIWIL1 KRT14 CAMKV TMEM82 ANKRD1 TBX4 GALNTL6 UGT2B17 POTEC AGR3 SLC28A2 MSMB MS4A10 XIRP1 DKK1 CLCA1 KRT20 CDX1 GALNT8 UGT2B4 CYP24A1 PNLIPRP2 TNNI3K AGBL1 NPAP1 S100A3 CDH17 MOGAT2 HEPACAM2 MYO7B PLA2G4F PHGR1 GAL3ST2 REG4 SAXO3 KRTAP10-10 TFF1 NOS2 SMLR1 LCN8 SPINK4 KLHL32 ALPI ASPG MEP1A LRRIQ4 AXDND1 AMY2B SLC18A1 C17orf78 TREH CCL3L3 TRPA1 CEACAM20 KLK1 ITLN2 KLK12 MUC2 AQP10 CPS1 TM6SF2 SERPINE1 ODAPH TFF3 CHP2 CCL4L2 NXPE4 CHRM1 SLC26A3 RGS6 MTTP RBP2 CLDN6 SPX SP5

Column: CTM2-16-e70912-s001.xlsx-S6-Supplementary_Table_S6_Validation_of_differentially_expressed_genes_in_the_TCGA_and_Moffitt_cohorts_median_split
Genes (108): CUZD1 CHP2 FABP2 SLC26A3 MSMB SPINK4 POTEC ALPI EGF KLK5 CAMKV ITLN2 AMY2B KLK12 PRAME KLHL32 KRT14 CYP24A1 CCL7 GAL3ST2 SLC13A2 NAT2 C17orf78 MEP1A RBP2 PTX3 A2ML1 RGS6 TRPA1 HEPACAM2 ERP27 KLK1 SOX14 PIP HTR1D SP5 TFF1 AGBL1 CP KRTAP10-10 SCN5A PLA2G4F LRRC31 NEU4 HMGA2 ITLN1 TBX4 CTRL CPS1 DKK1 UPK3B APOB GPA33 CDH12 CCL3L3 TM6SF2 CHRM1 GALNT8 XIRP1 SLC28A2 PRTN3 CDH17 MUC2 REG4 TH MOGAT2 TBX10 FGB HAO1 KRT20 SULT1B1 FABP1 TNNI3K MYO7B FGG CLDN6 GUCY2C S100A3 ASPG CDX1 CLCA1 SLC18A1 TRIML2 UGT2B17 TFF3 CRYM ANKRD1 PCK1 NOS2 TREH FGL1 PIWIL1 MTTP UGT2B4 S100A2 ODAM SPINK5 AQP10 PNLIPRP2 CEACAM20 AGR3 CHST5 KRT6A SERPINE1 SI NKX6-2 LCN8 APOA1

Column: CTM2-16-e70912-s001.xlsx-S7-Supplementary_Table_S7_Univariable_Cox_regression_with_gene_expression_as_a_continuous_variable_in_the_TCGA_and_Moffitt_cohorts
Genes (5): S100A2 HMGA2 S100A3 KRT14 A2ML1

Column: CTM2-16-e70912-s001.xlsx-S11-Supplementary_Table_S11_Differential_gene_expression_between_the_upfront_surgery_and_neoadjuvant_therapy_cohorts_differentially_expressed_genes_DESeq2
Genes (348): GP2 CPA6 OR10G9 CHP2 FABP6 BTNL3 H3C8 SLC1A2 FABP4 AKR7A3 REG1A GPA33 SBSN ST8SIA5 SLN FDCSP ARMC3 TMEM52 AMY2A AGR3 SHISA8 ACTL8 SCGB3A1 AXDND1 CGA SLC30A8 GJD2 USH2A FABP1 LMNTD1 NLRP4 VPREB3 CTRB2 TIMD4 GC FXYD4 KLHL14 BLK SHISAL2B PDCL2 DEFA6 PM20D1 RASGRF1 UBD ETNPPL KPRP HMGCS2 CALHM3 CIDEA CCNP FCAMR CTRC INSM1 PGC LRRIQ4 GSTA3 KRT20 SMC1B GUCA1C G6PC1 ALOX15B NTS ITLN2 RNF186 MT1G TMED6 POTEC CELA2A OR51S1 ATP4A SPINK4 FGL1 FCRLA FAT2 SPINK1 PSG1 CLCA1 ENPP7 AZU1 H2AC7 PON3 TNFRSF13B XIRP2 NPY5R PCK1 FABP7 AQP12A GPHA2 KCNB1 MOGAT2 IQCJ RETN UQCR11 TRARG1 TM4SF20 RSPO1 C10orf71 IL36RN SERPINI2 FAM131C RBPJL GABRA2 LGALS7B PAX5 ALPG UBTFL1 SPIC NANOGNB IFNW1 B3GNT6 NPIPA8 PANO1 MUC2 CLPSL1 PHF21B SSTR3 RFX6 CFHR1 LGALS7 ST18 ATOH1 PNLIPRP1 FGFBP2 NRG4 ZNF804B GATM CTRL CYP3A4 PGA4 LRRTM3 TFF3 SLC22A31 MYLK2 MMP12 RPL3L AMY1A REN ZG16 OR10G8 LGI3 GSTA2 TMEM82 BRSK2 FOLR3 OR6T1 FABP2 FAM180A CELA3A TCL1A LIPF TBC1D3I LYPD8 FOXI1 CD19 CEACAM8 TAGLN3 BHLHA15 ALB OR10G7 HES6 C11orf86 SNTN PRSS1 CHD5 KCNJ10 CLPS DES APOB ERP27 GPIHBP1 FGG S100P FCER2 SPRR2F KCNMB2 KLK13 SNCB FEZF2 CSMD3 AQP12B POU3F3 FRRS1L KLK1 FEV CD5L G6PC2 POTED PDIA2 SLC7A10 IBSP C2CD4B SCRT2 MEP1A SYT5 RIMS1 CGB1 CLDN8 CD79B SLC10A2 FAM240C CPS1 MAT1A CRYBA2 AQP8 DPP6 ITLN1 ATP6V0A4 CUZD1 REG3A INSL4 HHATL MYH7 UGT2B17 MS4A1 PTF1A SLC30A2 LRTM1 VIP FCRL1 UNC5D MT1H DEFA1 NCCRP1 PRSS2 PPIAL4A CD300LG NAT16 CR2 XKR7 GLYAT FBXW12 DEFA5 PRSS3 SI RBP3 SLC5A7 LRRC26 CLEC17A PLA2G2D MTTP SYCE1 C22orf42 NIBAN3 CNPY1 CPB1 THRSP CPA1 CELA3B CNR2 SERPINB11 CIDEC UPK3A FAM217A LEMD1 CNIH2 H3C12 CA10 KCNJ6 OR2T27 FRMD1 TMEM265 CTRB1 SPX PTCHD4 ABCG8 KRT5 SPRR2G WDR87 REG3G SLC13A2 TRDN GUCY2C PLA2G1B AMY2B SYT16 S100A7 POTEF KASH5 PSG7 CAMP ADIPOQ OPRD1 MUSTN1 KRTAP10-9 KISS1 CA6 PSMA8 CEL PEX5L ARHGDIG TNFRSF13C LGALS9B PTGES3L CST4 CXCL13 PLIN4 CCDC92B TMEM179 GPT2 REG1B GPR148 TMPRSS15 SYCN KRTAP10-12 ADAM7 B4GALNT2 EGF PTPRN DEFA3 GNMT C17orf78 KCNB2 LBP MSMB ALPI COL19A1 BTG4 OR2G6 SCRT1 NKX2-2 TNNI3 REG4 APOA1 CD36 FCRL4 PLIN1 CPLX2 PHGR1 ANKRD62 PLAAT5 MARCO CD79A HNRNPCL4 DNASE2B MUC21 CCL7 PNLIP LRRC31 CCK FCRL2 PTCHD3 SERPINB3 CPA2 IFNA21 CELA2B DPP10 ACTL6B H1-5
